Paper: PMC11300523
Gene lists read by software from the paper's tables and supplementary files (Rummagene). Names were converted to human gene symbols, whatever the organism studied; row order is not kept.

Column: jbr-38-4-348-S1.pdf-5-Supplementary_Table_6The_motif_analysis_of_rs35999583_using_the_Human_TFDB_database
Genes (7): EOMES FOSL1 ATF2 MEF2A STAT1 RELA SMAD1
